Gene lists read by software from the paper's tables and supplementary files (Rummagene). Names were converted to human gene symbols, whatever the organism studied; row order is not kept.

Genes (711): COMT, SCO2, TWIST1, UQCRB, INPP5K, CPT1A, FAAH, ETFB, DHCR7, LDLR, PRKAG1, PHACTR1, SPTSSA, AKR1B10, CDK2, ABCG1, MYO5B, NTRK2, DEGS1, PRKAA2, EPHX2, MSTO1, ATP13A2, KEAP1, RARB, RHOA, ITGB1, PRKAR2B, ARNT2, CCK, RIN2, NR1H2, NMNAT3, LRP12, PKM, LCAT, LRP1, INSR, SNX14, LDLRAP1, SCD, PPP1CB, ACMSD, PPA2, EBP, NDUFA2, FOXM1, AK2, COASY, NADSYN1, SLC25A37, GLS, SULT1A2, CLIP2, GSTA1, NUP210, NR1I2, MAOA, TECR, CEP290, CISD2, NFE2L1, CD86, ALB, LAMP1, IMPA2, GLP1R, MVD, PEX16, NDUFA10, IMPDH2, ABCC3, RELA, ARX, SUV39H1, AGPAT2, ACADVL, TOP2A, CFTR, FBN1, LRBA, PDE9A, ALDH16A1, TM7SF2, PTK2, ANK3, IDH3G, U2AF1, PPM1K, PLEKHA1, DDAH2, COG6, GAL, DYNC1H1, PRKCD, SLC27A4, SIRT4, POU2AF1, ABCC4, SLC28A1, SPTBN1, PFKP, FHL1, COG4, CH25H, ARNT, CFB, C1QBP, ATG7, PHB1, PML, SMARCA4, SRA1, FSHR, LUM, SPHK2, IL2RG, ASL, BSG, ADH1C, ALDH1A3, CYP2C18, VCAN, ACACB, KRT18, CETP, ALDH3A1, PGP, KLF11, INF2, CIITA, MOGAT1, FN1, ABCC2, G6PD, FOXO1, PHKG2, SOS1, IL4R, TMEM165, MDM2, CBX3, SLC25A12, CYBRD1, MTRR, GPR35, KDSR, RAB27A, NR1H3, GPX2, PGM1, LMF1, EPG5, APOD, ELOVL7, CD44, L2HGDH, SOD1, CHPT1, PRSS3, AIP, ACOT11, SMPD1, PRKD2, CLYBL, SIRT7, SCN8A, SREBF1, DHCR24, AKT3, MTMR2, COX4I1, EIF2B4, KLF4, SLC20A1, SLC6A19, IFNB1, ENO1, GNA11, KCNH2, FASN, AHI1, WNK3, NEK1, GUK1, ST3GAL4, SPTLC2, GSK3B, GNAO1, TNFRSF10A, IL4, MME, OPRM1, SLC35C1, PPARGC1A, SMARCA2, TRMT112, BMP1, PI4KB, TIA1, SPTAN1, GPI, MAT2A, PRKCB, MAN1B1, PANK2, PPIL2, SLC19A1, HSPA4, CA5A, NME4, NDUFS1, BCAT1, TK1, WDR81, SLC39A10, TF, GATM, CD81, UBXN1, FKRP, OPA3, RHOT1, FTH1, CD320, HLA-A, NDUFS7, TNFRSF11B, ACADL, BCAP31, ERCC2, AKR1A1, VCP, PC, PLOD1, UBIAD1, ALMS1, SOAT1, ACACA, HYI, TNFRSF11A, POLD1, LDB3, IFIH1, SULT1A1, AR, TBC1D4, DPP4, GAMT, PRKCSH, AASS, HTRA2, OPA1, ANGPT2, MTAP, GDF15, GSR, ABCB6, PPP1CA, CBX5, POLRMT, MIF, PIEZO2, PSMB8, TKT, NDUFB10, STXBP2, NT5E, SYNJ2, SDR16C5, BLVRB, MPST, TCF4, PCBD1, CEBPA, CYP11A1, GGA1, COX7B, SLC3A1, KL, DGAT1, ALDOA, NOS3, PECAM1, NDUFA13, GSTZ1, PSEN1, ITPK1, ALDOB, MPDU1, CFI, NCOA3, PRCC, AKR7A2, TSC2, SPINK1, PEX6, MLX, COL6A1, NUP93, CFD, SLC7A7, OGT, SFXN1, TPI1, AQP4, NAMPT, DNAJC5, NPC1L1, ACSF3, TMPRSS6, PFN1, PAX6, STAT3, PFKFB2, ABHD12, CBR1, LMNA, PTPA, HSD17B14, PUS1, PTGS2, PCYT1A, BCL10, TSPO, ACSM3, STUB1, CNPY3, ALOX5, ACAA2, FOXRED1, SLC25A3, HKDC1, GCDH, NDUFA11, FUS, BMP2, HMOX2, MTHFD2L, TLR7, IRS2, CHIA, DHDDS, ACADSB, NR1D2, HMGA1, KCNJ5, PDK3, TGFBR1, TMEM43, GALNT2, RPL18, DCLRE1C, PSMD4, IL1R1, GYG1, BCR, UTRN, LAMP2, TXNRD2, APRT, ACLY, ACOT8, LACC1, MAN2B1, UGT1A6, GSTP1, SLC11A2, RBM8A, ALG12, GYG2, SYCP3, DHPS, GFM1, PTGR1, SPINT2, MRPS34, LEP, HNRNPH1, DMD, ELOVL5, GANAB, POR, CLN8, LRPPRC, GPD1, PKLR, DGAT2, SLC52A2, RETSAT, OFD1, PLCE1, ABAT, CSNK2B, STXBP1, BAX, MYOT, WDR72, EHMT2, HACD1, ADH6, PRDX5, TUBB, SLC1A5, NEDD4L, MGST3, VKORC1, VAC14, ACSL1, RET, MUC1, PDE7B, HSD3B7, ALDH1A1, SRD5A3, RXRA, GALK2, MMD, GLYCTK, SLC6A14, GUCY2C, SMAD4, CLPB, RRAS2, SRC, RBP4, FAH, SLC7A11, NPM1, TUFM, NSDHL, TFAP2B, NPR3, ITPR3, CACNA1D, CNTNAP2, SERAC1, MBTPS1, YWHAZ, NPAS2, CCND1, GNRH1, SLC6A8, ANTXR1, AQP3, MYH9, FADS2, TUBB1, SLC52A1, ADM, GDF9, POLR3H, LAMB1, ATP2B3, SLC25A28, IGFBP2, MUC5AC, COL7A1, RPS27A, ALG3, ANG, ITM2B, TPM2, SLC27A5, TOP3A, APOL1, PGRMC1, AP2M1, GMDS, LPCAT2, PEX13, FNDC5, SLC9A1, MFSD2A, AGRN, ST3GAL6, TPH1, CDKN1C, DPM2, CERS2, PDE4D, AKR1C1, CASK, C9orf72, ACOX1, SLC17A1, ALDH7A1, ASPA, GAD1, DDC, FDFT1, ELAVL1, SLC1A1, CYP19A1, MECR, RNASEH2A, IGFBP5, RB1, NUP62, P4HB, AHCY, STEAP3, PEX1, AMN, SLC39A4, CD36, MCCC2, SLCO1A2, SEC24C, CYP2U1, TGFBI, MPI, WRAP53, RORA, TLR2, ATP6V0A2, CLN3, PIEZO1, TOMM40, HSPB1, KRT8, IDH2, CFL1, XRCC4, TNFSF13B, PTGES2, SEC61A1, APOC1, PNPLA2, ASXL2, SLC25A10, AGPAT1, HFE, LIG3, UBA1, SMPD2, IGFBP7, IP6K2, PCSK9, IAH1, SQLE, SYNE1, OCRL, ESR1, TIMM8A, HP, HGD, PLPP3, ZNF23, NPHP3, DPM3, AKR1C3, DHFR, HNRNPC, C3, OSTM1, TRIM28, GAPDH, B3GAT3, FLAD1, GRIN2B, MAPK10, DCTN1, MGLL, KIF1C, KCNQ1, CBL, NFKB2, GRN, CXCR4, RPL11, CYBA, DDOST, GSTM3, FGFR2, KRAS, PSMB10, TTN, PGK1, ACTB, SUCLG1, CRP, MTHFD1, SNX10, CACNA1G, ANO5, TPM1, SGO2, SHMT2, CYP2S1, TFR2, KHDRBS3, GYS1, DNM2, MTHFD1L, FGF19, MGAT1, SWI5, TRMT10A, HAGH, GRIA3, CLDN1, CTSC, NPHP1, ADH1B, NADK2, PFKL, ACOT7, HDLBP, CBR4, TINF2, AKT1, CD59, AP2S1, UBE2L3, SCD5, ADRA2A, MLXIPL, PPP2R1A, G6PC3, RDH12, SRM, NGF, CFH, BANF1, GAD2, MCAT, MGAM, PEMT, MYC, NDUFB8, IRS1, BBIP1, FGFR1, PGD, PRPS1, SNCA, IAPP, MAPK1, STAT5B, SELENBP1, ACE2, SMAD3, RPL38, OXA1L, ICOSLG, FGFR4, GJA1, PRMT7, GAL3ST1, POLR3A, CHRM3, MAP2K2, ANKH, UGT2B28, YME1L1, CLPP, PDXK, DYNC2LI1, B4GALT6, AMPD3, CLN6, CYP2E1, FLCN, SCARB1, CAD, PDE11A, LPCAT3, CERS5, CST3, TEX11, RYR1, CYP27A1, GK2, ELOVL4, AS3MT, PRDM10, GFPT2, TXN2, CYC1, SLC25A1, SLC7A8, JMJD1C, NPL, CLU, DCXR, SHMT1, GLIS3, DEGS2, SLC30A7, C1S, FMO5, MTHFR, BNIP3, SQSTM1, INHBA, PTEN, NAGLU, FTCD, PRPS2, PER2, PTCH1, TST, SOX2, NF2, APEX1, TIMM50, HEMK2, PIK3C3, HYAL1, ENTPD1
Column: 12863_2022_1096_MOESM1_ESM.docx-2-Genes
Caption: obtained for training. The clinical information table for this cohort is in Supplementary Table **1**  Additional file 1: Supplementary Table 1. Baselinedata of 300 patients with gastric cancer in ACRG cohort. Supplementary Table 2. Baselinedata of 19 patients with gastric cancer in Zhongshan cohort. Supplementary Table 3. The list of 713 DE-MRGs. Supplementary Table 4. Detailedinformation on the 8 key Metabolism-Related Genes

Genes (8): CNPY3, ANGPT2, GSR, VKORC1, FGF19, SLC30A7, LRP12, TF
Column: 12863_2022_1096_MOESM1_ESM.docx-3-Gene

Paper: PMC9743729
